Paper: PMC10356613
Source: Rummagene, which extracts columns of genes from supplementary tables. Genes are given as human symbols even where the study used another organism, and not in the table's order.

Column: 41586_2023_Article_5769.pdf-1-Unnamed_2
Genes (6): EMCN, NPHS2, REN, POSTN, NOS1, VCAM1

Column: 41586_2023_Article_5769.pdf-3-GATM
Genes (5): CLU, CST3, PROM1, ITGB8, TPM1

Column: 41586_2023_Article_5769.pdf-8-_4_4
Genes (17): CLCNKA, ARHGAP26, NRP1, SAMD4A, SPP1, ITGA3, TMEM52B, ABCC3, SDK1, MACC1, TPM1, ITGB6, BICD1, PLSCR1, HAVCR1, FGF13, ADAMTS1

Column: 41586_2023_Article_5769.pdf-8-Unnamed_4
Genes (18): STAT1, FOSL2, ESRRB, ESRRA, JUN, TCF7L2, NFKBIZ, ESRRG, SKIL, SMAD3, TGFBR2, PPARGC1A, RAC1, ROCK2, JUND, FOS, REL, SMAD2

Column: 41586_2023_Article_5769.pdf-8-Unnamed_6
Genes (11): ESRRB, REL, FOSL2, NR2F2, NFKB1, RELB, ESRRG, ESRRA, STAT1, TCF7L2, ATF2

Column: 41586_2023_Article_5769.pdf-9-Unnamed_7
Genes (11): IGF1R, FLRT2, NRP1, NECTIN2, SLC12A1, EGF, IGF1, IGFBP6, ACVR1, NRG1, BMPR1A

Column: 41586_2023_Article_5769.pdf-10-Unnamed_7
Genes (10): NRP1, BMP6, NRG1, NECTIN2, SLC12A1, IGF1R, EGF, CD226, ERBB4, SEMA3C

Column: 41586_2023_Article_5769.pdf-10-Unnamed_8
Genes (10): ERBB4, BMPR1A, ACVR1, IGF1, FBLN5, IGFBP6, FLRT2, BMPR2, IGFBP5, BMPR1B
